Paper: PMC5771884
Source: Rummagene, which extracts columns of genes from supplementary tables. Genes are given as human symbols even where the study used another organism, and not in the table's order.

Column: v1.xml-Table_2-Drug
Genes (15): FGFR1, RAF1, EGFR, CHEK1, MTOR, IGF1R, ERBB3, MAP2K1, PIK3R1, MET, PDGFRA, PIK3CA, INSR, GSK3B, PDPK1
